Paper: PMC12259444
Source: Rummagene, which extracts columns of genes from supplementary tables. Genes are given as human symbols even where the study used another organism, and not in the table's order.

Column: fonc-15-1623327.nxml-Table_1-Genetic_alteration_biomarker_s
Genes (7): FLT4, KDR, MYC, PIK3CA, POT1, PTPRB, TP53

Column: Table2.xlsx-Genetic_alterations-Gene
Genes (8): FLT4, HRAS, KDR, MYC, PIK3CA, POT1, PTPRB, TP53
